Paper: PMC2766544
Source: Rummagene, which extracts columns of genes from supplementary tables. Genes are given as human symbols even where the study used another organism, and not in the table's order.

Column: v1.xml-Table_2-Gene
Genes (7): DTNBP1, CHRM2, WWC1, DRD2, BDNF, APOE, COMT
